Paper: PMC2576351
Gene lists read by software from the paper's tables and supplementary files (Rummagene). Names were converted to human gene symbols, whatever the organism studied; row order is not kept.

Column: 1742-4690-5-92.nxml--Tax_interacting_protein
Caption: interaction. The manual filtering resulted in a confirmed list of 67 proteins (see Table **1**)  Tax interacting proteinsPCAFPSAPELK1SRFSUV39H1ATF4MSX2ZFP36CREBBPp300MAP3K1ACTL6ASMARCE1SMARCC1BRG1RAD51RAG2ActinCDK2CDC42RHOARAC1GSNRASA2TAX1BP1CHEK2RB1CCND2CDK4IKBKBIKBKGCREB1MAD1CDC27CDC20RELANFYBNFKB1RANRANBP1CEBPBTBPTAF11HDAC1ATF5NRF1CDK9MAGI3DNAJA3HSPA2HSPA1BTOP1CHUKSPI1CDKN2AGTF2A1CDKN1ANFKB2VAC14GPS2CCND3PSMB4PSMA4CARM1GNB2GNB5GNB1IL16PPP2CAMAP3K14TP53BP1
Genes (69): ACTL6A ATF4 ATF5 CARM1 CCND2 CCND3 CDC20 CDC27 CDC42 CDK2 CDK4 CDK9 CDKN1A CDKN2A CEBPB CHEK2 CHUK CREB1 CREBBP DNAJA3 ELK1 EP300 GNB1 GNB2 GNB5 GPS2 GSN GTF2A1 HDAC1 HSPA1B HSPA2 IKBKB IKBKG IL16 KAT2B MAGI3 MAP3K1 MAP3K14 MSX2 NFKB1 NFKB2 NFYB NRF1 PPP2CA PSAP PSMA4 PSMB4 RAC1 RAD51 RAG2 RAN RANBP1 RASA2 RB1 RELA RHOA SMARCA4 SMARCC1 SMARCE1 SPI1 SRF SUV39H1 TAF11 TAX1BP1 TBP TOP1 TP53BP1 VAC14 ZFP36
